Paper: PMC11313431
Source: Rummagene, which extracts columns of genes from supplementary tables. Genes are given as human symbols even where the study used another organism, and not in the table's order.

Column: ijms-25-08433.nxml-Table_3-Gene_Name
Genes (12): LYRM1, ADAM10, STOX1, PDCL2, FSCN1, RARRES2, STAG3, ACRBP, TPST2, MAP2K1, SYTL2, PDILT
